Source: Rummagene, which extracts columns of genes from supplementary tables. Genes are given as human symbols even where the study used another organism, and not in the table's order.

Genes (7): BAD, BAX, BCL6, CD274, MME, PWWP3A, YWHAZ
Column: JIR2022-5633096.nxml--Antigen
Caption: were given before this research. The characteristics of all patient samples are recorded in **Table 1**  Primary antibodies and conditions used for immunohistochemical stainingYWHAZPD-L1BCL-2BCL-6AKT1+2+3p-AKTBADBAXMUM-1C-MYCKi-67CD10CD20

Paper: PMC9534712
